Paper: PMC10627913
Source: Rummagene, which extracts columns of genes from supplementary tables. Genes are given as human symbols even where the study used another organism, and not in the table's order.

Column: 335_2023_Article_10011.nxml--Gene_symbol
Caption: of the 8 SNPs was based on their proximity to candidate genes (see Table **5**)  Kandidate genes involved in inflammation, vasculitis and necrosis (according to GeneCards) in the proximity of SNP markersRTN3F2FAHTRIM68DNAH11SLC13A2RFTN1ZCWPW2SLC19A1NUDT3P4HA1CXCL12ERICH2KLHL23DOCK2
Genes (15): FAH, SLC19A1, DNAH11, P4HA1, ZCWPW2, ERICH2, NUDT3, RTN3, RFTN1, TRIM68, F2, KLHL23, CXCL12, DOCK2, SLC13A2

Column: 335_2023_10011_MOESM1_ESM.docx-7-Gene_symbol
Caption: Supplementary file1 (DOCX 124 KB)
Genes (278): VMA12, KEL, NAV2, SRC, FIBCD1, SARM1, SUB1, PTPRN2, WNK1, POLDIP2, PHF12, NISCH, RCOR2, ZFP90, PLK1, MANBAL, CCNC, TSPOAP1, PRDM12, ESR1, NR1H3, G6PC2, MPO, SMURF2, NT5DC2, POMT1, RAD52, ATP7B, NDUFAB1, RPSA, RTN3, ORC3, WDR48, FERMT3, OLFML3, TKT, NXT1, CUEDC1, SIM1, GREB1, PRSS2, STAB1, ANKS1B, NEK8, RBM38, PBRM1, TFAM, ALG11, ATAD1, CCR8, LCP1, SCNN1G, MYL9, KPNA2, ARFGAP2, LPIN1, SLC10A2, GHRH, ADD1, ERC1, SLC25A38, HMGB1, ECD, FOXN1, CX3CR1, PRRC2B, CREB3L1, SYT6, CNR1, FLOT2, TNIP2, MTMR12, LCP2, ESRRA, MRPS23, RNF183, PTPRD, ATL3, NNAT, MDK, ABL1, CKAP2, LETM1, SLC35A1, TRIML2, BMP3, CST3, TRIM33, STIP1, PTEN, TNFAIP1, SLC25A3, BBS2, ALDOB, HS3ST2, PTBP3, BBS5, LRP2, AKIRIN2, PAPSS2, OTUB1, SLC6A12, TMPO, TRIM21, VNN1, LAMC3, ZBP1, APAF1, SLC12A3, MT1A, MNX1, DNAJC9, PRKG2, UBE3C, SYCP1, MSI2, MCU, NEK4, SH3BP2, CSTL1, PRDX5, ITIH3, BCL2A1, IFT20, AMBRA1, ARHGAP1, KLHL23, FGF14, TRPV5, HTATIP2, VTN, NECTIN3, SERPINE3, VEGFB, CD96, COL18A1, IKBIP, SLC19A1, SEMA3G, BRINP3, SLBP, PMEPA1, SAMHD1, GAD2, SLC13A5, MACROD1, F2, OIT3, CNTNAP5, CCDC88B, BIVM, ERCC5, DDB2, HSPH1, ACP2, HERPUD1, DGKZ, GNL3, ITIH1, THBD, AIPL1, ZFR, AMPD1, NSD2, ABCB11, ATG13, MYRIP, LYRM9, RARS2, MKS1, RNLS, ABHD12, ALAD, PACSIN3, DSN1, MOBP, TRAF4, RNF4, LRP4, PYGB, MYO3A, MT3, ERN2, SGTB, SCN11A, FGFR3, CTCFL, CXCL12, USP54, NPR3, GRIN3A, MOXD1, PPIG, MARK2, NUP93, FAH, CEP95, CD93, NAPB, CERS6, MGAM, SLC46A1, TAS2R38, PITPNM3, BAD, PIP, SLU7, CCDC77, LMBR1, E2F6, PLCB3, DDX5, RBL1, CDH3, EPX, RNF20, TGIF2, TINAG, VSX1, SPNS2, PRKCD, NLK, CST7, PTTG1, ANKFY1, PCK1, PRPF4, NELFA, UNC119, POLG2, LPO, BAP1, TXNDC17, BPTF, FAM209B, SPCS1, COG7, NOSTRIN, ZFAND6, UBE2G1, DNAH11, ALOX5AP, ITIH4, PECAM1, SP8, TRPV6, SPNS3, TAAR1, BMP7, ATP10B, SRSF1, NEK3, DNAH1, TRIM68, ERBIN, ZNF408, GGT6, TPP2, GINS1, FABP6, PLA2G12B, FBXO39, KDM5A, CSRNP1, UBFD1, NLRC5, KCNK4, DOCK2, CLEC5A, NRAS, DCP1A, APBB1IP, CPB2, HSDL2, RPN2, SUPT4H1, VNN2, SCNN1B
